Gene lists read by software from the paper's tables and supplementary files (Rummagene). Names were converted to human gene symbols, whatever the organism studied; row order is not kept.

Genes (57): ANXA4, CEBPB, CHCHD2, CLPX, DAP3, FADS2, FAM3C, FASTKD4, GTF2I, ISCU, LPCAT3, LYZ, MCM5, MET, MIMS1, MKI67, MLF2, MRPL17, MRPL19, MRPL22, MRPL28, MRPL3, MRPL32, MRPL39, MRPL44, MRPL47, MRPS18A, MRPS23, MRPS27, MRPS31, MRPS35, MRPS5, MT-CO1, MT-CO2, MT-CO3, NDUFA10, NDUFA13, NDUFA3, NDUFA5, NDUFB3, NDUFB8, NDUFS2, NDUFS3, NDUFS5, NDUFV1, NFS1, OAT, PLCB4, PTCD3, RBFA, RDH13, RND3, RRM2, SMC4, SMU1, TFB2M, TNFRSF10B
Column: ad-16-6-3638.nxml-Table_1-Protein_code

Paper: PMC12539531
